Paper: PMC5994241
Source: Rummagene, which extracts columns of genes from supplementary tables. Genes are given as human symbols even where the study used another organism, and not in the table's order.

Column: 12974_2018_1201_MOESM3_ESM.xlsx-Table_S2-gene
Caption: Foster City, CA, USA followed by exonuclease treatment (Exonuclease 1, New England biolabs, PN MO29**3**)  Table S2. Differentially expressed genes (DEGs) between Co-NEC and No-NEC groups. Listed are all the identified DEGs (q value < 0.2), with corresponding location, average FPKM in each group, the (base 2) log of the fold change, the value of the test statistic from Cufflinks, the uncorrected p-value and FDR-adjusted p-value (q value). Table S3. Differentially expressed genes (DEGs) between Si-NEC and No-NEC groups. Listed are all the identified DEGs (q value < 0.2), with corresponding location, average FPKM in each group, the (base 2) log of the fold change, the value of the test statistic from Cufflinks, the uncorrected p-value and FDR-adjusted p-value (q value). Table S4. Differentially expressed genes (DEGs) between Si-NEC and Co-NEC groups. Listed are all the identified DEGs (q value < 0.2), with corresponding location, average FPKM in each group, the (base 2) log of the fold change, the value of the test statistic from Cufflinks, the uncorrected p-value and FDR-adjusted p-value (q value). Table S5. Gene ontology enrichment analysis of DEGs between NEC and No-NEC groups. Listed are enriched gene ontology terms, corrected p-values and involved genes. Table S6. List of gene names, primer sequences and amplicon length of all primers, used in the study. *, reference genes. (XLSX 61 kb)
Genes (11): A2M, CZIB, DRAP1, GSTM3, HBB, MATK, REX1BD, S100A1, SEC62, TF, TMEM167B

Column: 12974_2018_1201_MOESM3_ESM.xlsx-Table_S3-gene
Genes (27): ADAM8, ADM, AGXT2, ALAS2, ARRDC3, CA2, CCL2, CEACAM19, CLEC2B, CRYAB, DDX60, EDN1, ENPEP, FRMD1, HBB, IER3, LRRC32, OPALIN, PDK4, PIN1, RIGI, S100A8, SLC14A1, SORCS1, TMEM167B, TXNIP, USP18

Column: 12974_2018_1201_MOESM3_ESM.xlsx-Table_S4-gene
Genes (75): ADAM8, ADM, AGXT2, AQP4, ARMC12, ARRDC3, ATP1A4, BTG2, C4A, CA2, CASQ1, CCL2, CCL23, CCR5, CD14, CEACAM19, CEBPD, CLEC14A, CLEC2B, CRYAB, DDX60, DHX58, EDN1, ENPEP, EPHX1, FAM167B, FRMD1, GPX3, GSTM3, HAPLN1, IER3, IFIT1, IFIT3, IGFBP4, LGALS1, LRRC32, MGP, MT-ND3, MT3, MX1, MYL9, NFKBIA, OAS2, OPALIN, P4HA2, PDK4, PECAM1, PIN1, PLAC8, RGS18, RGS2, RIGI, ROBO4, RPL34, RSAD2, S100A1, S100A11, S100A8, S100A9, SCD, SELP, SLC14A1, SLC26A4, SRGN, TAGLN, TAGLN2, TF, THBS1, TMEM158, TST, TXNIP, UBE2L6, USP18, VIM, YBX3

Column: 12974_2018_1201_MOESM3_ESM.xlsx-Table_S6-Gene_name
Genes (27): AGER, ALAS2, BDNF, CA2, CCL2, CD14, CRYAB, CXCL8, EDN1, GAPDH, HBB, IER3, IL6, MMP8, OPALIN, PDK4, PPIA, S100A8, S100A9, SELP, TAGLN2, TF, THBS1, TLR4, TTR, TXNIP, VIM
